Source: Rummagene, which extracts columns of genes from supplementary tables. Genes are given as human symbols even where the study used another organism, and not in the table's order.

Genes (9): ADCY1, ADCY2, ADCY3, ADCY4, ADCY5, ADCY6, ADCY7, ADCY8, ADCY9
Column: materials-18-00957.nxml-Table_3-Code

Paper: PMC11901263
